Paper: PMC5664005
Source: Rummagene, which extracts columns of genes from supplementary tables. Genes are given as human symbols even where the study used another organism, and not in the table's order.

Column: MOL2-11-1544-s011.docx-0-Gene_symbol
Caption: of all 13 genes in the multivariate model and their associated coefficients (see Table **S5**)  Table S5. Calculation of prognostic indexes  Click here for additional data file
Genes (13): SEMA3A, CXCL13, AZGP1, EPHA7, ENPP3, TUBA1B, DSC3, CXCL10, PIGR, MMP3, KLK6, BNIP3, SESN1

Column: MOL2-11-1544-s010.docx-0-Gene_symbol
Caption: identified a 13‐mRNA signature that was significantly correlated with RFS in CRC patients. Table **S4**  Table S4. mRNA significantly associated with the recurrence‐free survival in the test series patients (n = 145)  Click here for additional data file
Genes (13): SAV1, CAV2, SLC6A1, MRPL35, LRPAP1, SCG2, ERO1A, CD109, THBS2, PTPN14, OBSL1, RAB3B, SEZ6L2
